Source: Rummagene, which extracts columns of genes from supplementary tables. Genes are given as human symbols even where the study used another organism, and not in the table's order.

Genes (253): ACSL6, ADGRL2, ADORA2A, ADRA1D, ALDH1B1, ALX3, ALX4, ANKRD34B, APBB1, ARHGAP27, ARHGAP35, ARHGEF16, ARL5C, ARPP21, B3GALT4, B3GNT2, BEGAIN, BLNK, CACNB3, CADM4, CAMK1D, CBFA2T3, CCDC167, CCDC71, CCL27, CCR7, CD247, CD4, CD8B, CDC42BPG, CDH3, CDH8, CDKN1B, CDKN1C, CDYL2, CEP89, CHCHD5, CHST5, CILP2, CISH, CLDN3, CLDN7, CLSTN1, CNP, CPEB1, CRMP1, CRP, CRTAC1, CYP46A1, CYTH1, DCLRE1A, DNAJB5, DNASE2, DOHH, DPF1, DYRK2, EBF3, EBPL, EGLN3, ELAVL3, EPHA5, EPOP, ERCC1, ETS1, ETV3, EYA4, FANCE, FBXO44, FCAR, FGF11, FOSL2, FOXA1, FOXC1, FOXC2, FOXE3, FOXG1, FUNDC2, FZD2, GABRA5, GAL3ST1, GALNT16, GALNT17, GPR158, GPR26, GPR35, GPR37, GPR68, GRAP2, GRIK2, GRM7, GSN, H1-5, HDAC5, HLX, HOXC5, HOXD12, HOXD13, HPCAL1, HPD, IKZF1, IKZF3, IL24, INSL6, IRGC, IRX4, JMJD6, KBTBD11, KCNC1, KCNG1, KCNK4, KCNS1, KIF21B, KIFC3, KISS1R, KLF14, KLF2, KLHL21, KLHL42, L3HYPDH, LAPTM5, LCK, LGALS7, LHX5, LHX6, LOXL1, LTA, LTBP3, LTBP4, MAB21L1, MAD2L2, MAP10, MARK4, MATN4, MBP, MDGA2, MEIS3, MFGE8, MGARP, MISP3, MLPH, MMP15, MN1, MNT, MPC1, MTNR1B, MYORG, MZB1, NDUFV3, NECAB2, NECTIN2, NEUROD2, NKX2-2, NOX4, NPR1, NR1D1, NR4A2, NR4A3, NR5A1, NRBP2, NSMCE1, NT5C1A, NTPCR, NUMBL, NXN, OLFML2B, OTOP3, PACSIN1, PADI2, PANX2, PAQR4, PBX4, PCDHGA10, PCDHGA12, PCDHGA3, PCDHGA9, PDE4D, PHPT1, PI16, PLCD3, PLVAP, POPDC2, PPP1R1B, PPT2, PRMT8, PRRT1, PSMB8, RADIL, RANBP17, RAVER2, RAX, RBPMS2, RCSD1, RFTN1, RNF41, RPS3, RPS4Y2, RUNX1, RUNX3, S1PR3, SCNN1A, SCUBE3, SELENOM, SEMA4F, SGSM1, SLC35D3, SLC67A1, SNAI1, SNX20, SOCS3, SOX14, SOX7, SP8, SPRED2, SRSF6, ST8SIA1, STRA6, SUCLG2, SUSD2, SUV39H2, SYNDIG1, TAF8, TAFA5, TAPBPL, TBR1, TBX18, TBX6, TCF21, TCP11, TEAD1, TEX261, TFR2, TJP3, TLE2, TLX1, TMBIM6, TMPO, TNFRSF25, TRANK1, TRHDE, TRIL, TRIM14, TRIM6, TRPM1, TWIST1, UBE2M, UNC5D, UPB1, VSIG8, WT1, XYLT2, ZAP70, ZBTB40, ZNF219
Column: elife-76808-data3.xlsx-Sheet1-Unnamed_3
Caption: in the transition from middle-aged to old were not enriched for any specific process (**Source data 3**)  List of differentially methylated regions (DMRs) that are located <20 kb from a transcription start site (TSS)

Genes (285): ABHD16A, ACBD7, ADM2, AHNAK, AIFM2, ALDH1B1, ALG10, ALOX15, ALOX5AP, AMD1, ANKRD22, ANO6, APRT, AQP3, ARPIN, ARRDC5, ASMT, ATG4C, ATP2C2, AXL, B4GALT5, BCL2L13, BCL2L14, C1QTNF2, C2, CBLN3, CBR1, CCN4, CD300LB, CDC42EP2, CDK18, CDK5R1, CEBPA, CEBPB, CEBPE, CEBPG, CHAD, CHD5, CHI3L1, CHIT1, CHMP6, CISD1, CITED2, CLBA1, CLDN3, COL16A1, COTL1, CTSG, CTU1, CX3CL1, CX3CR1, CXCR1, CXXC5, CYP17A1, DAO, DDR1, DEGS2, DENR, DGLUCY, DKC1, DNAL4, EGFL7, EMID1, ENG, ENTPD4, ERG, ERVFRD-1, ESPNL, EVI5, EXTL3, F11R, F5, FA2H, FAM107B, FAM25A, FEN1, FFAR2, FGD3, FOXK1, FPR1, FUT7, FZD9, GABRR2, GALNT4, GATA2, GDA, GDF11, GFOD1, GGCT, GJE1, GNA12, GNG10, GORASP1, GOT1L1, GPANK1, GPN2, GPR107, GPR132, GPR157, GPR160, GPR84, GTF3A, HAL, HAMP, HBP1, HES1, HGF, HIC1, HK1, HMGB2, HMGXB4, HNRNPH3, HNRNPL, HOXB5, HSBP1L1, HSPB9, IBA57, IFNGR2, IRF2BP1, ITGB3, ITPKA, ITPRIPL2, JSRP1, KBTBD7, KCNIP1, KCNK1, KCNK16, KCNK5, KDM2B, KRT71, LASP1, LAX1, LCA5L, LDHA, LDLR, LFNG, LHFPL2, LIMA1, LPP, LRMDA, LRRC32, LRRC8D, LRRFIP1, LTB4R, LYSMD1, MAF, MAPKAPK5, MAST3, MDK, MDM2, MGLL, MGST2, MIER2, MLYCD, MRC2, MTFR1L, MTUS1, MTX1, MUC20, MUSTN1, NAAA, NAT9, NEK6, NENF, NEU1, NEUROG1, NGB, NOCT, NOTCH1, NOTCH2, NUCB2, NUDT3, NUDT4, P2RX1, PADI1, PALM2AKAP2, PALMD, PAPOLA, PCCA, PDE4A, PELI1, PFKL, PFKP, PHF1, PHF2, PHLPP1, PHOSPHO1, PIGT, PIGV, PIPOX, PIWIL4, PLA2G2F, PLEC, PLET1, PLK3, PLPP7, PMEPA1, POGLUT3, POLK, POLR3H, POPDC2, PPP1R16B, PPP2R1B, PPP2R5A, PRDM2, PRM3, PRRC2A, PTGS1, PTK7, PTPN1, PYROXD2, RAB24, RAB31, RALB, RALBP1, RHOBTB2, RHOQ, RIC8B, RNF135, RNF20, RNPEP, RP9, RPL18A, RPL38, RPLP0, RPS15, RRM2, RSPH1, RUNX2, RXRA, S1PR4, SEMA3G, SEMA4D, SH2D2A, SH3BGRL3, SLAMF8, SLC29A1, SLC2A1, SLC37A1, SLC38A12, SLC48A1, SLC49A4, SLCO2B1, SLCO4A1, SNAPIN, SNX20, SNX33, SOCS3, SOX13, SPATA2, SPEM1, SPI1, ST3GAL4, SULF2, SYNPO, TBC1D8, TMEM181, TMEM208, TMEM41A, TMIE, TMOD4, TOR1A, TOX2, TPCN1, TPST2, TRABD, TRAK1, TRIM71, TTC7B, TVP23A, UBA6, UBASH3B, USP46, VAMP8, VPS37B, WDR18, WNT2B, ZBTB1, ZBTB7A, ZC3H12A, ZC3H12D, ZDHHC22, ZDHHC7, ZFP64, ZFPM1
Column: elife-76808-data3.xlsx-Sheet1-Unnamed_8

Genes (238): ADRA1D, AFAP1L2, ALDH1B1, ARHGAP8, ARSI, ATP5MC2, ATP6V1C2, AZIN2, B3GNT2, BARHL2, BTG2, C1QL1, CACNA1B, CBFA2T3, CBLN4, CBX8, CCR7, CD247, CDH8, CDKN1C, CDKN2A, CDX2, CEP89, CHRND, CILP2, CLDN3, CLDN7, CMTR1, CNP, CPEB1, CRLF1, CRMP1, CRTAC1, CSMD1, CTNNA2, CYP26A1, CYP46A1, DACT2, DIO3, DIRAS1, DLEU7, DMTN, DNASE2, DNMT3A, DRGX, DUSP3, DYRK2, EBF1, EGLN3, ELAC1, ELOVL2, EPOP, ERCC1, FAM222A, FANCE, FEZF1, FGF11, FLRT2, FNDC1, FOXC2, FOXE3, FOXG1, FREM3, FRS3, GABRA1, GABRA5, GALNT10, GALNT16, GALNT17, GALR3, GATA3, GBX2, GDNF, GLI3, GLP1R, GLTP, GNAS, GOLGA4, GP1BB, GRHPR, GRID2, HES3, HMGA1, HNF1B, HOXC10, HOXC4, HOXD13, HOXD3, HR, IL24, IRX1, IRX2, KCNAB3, KCNB2, KCNC1, KCNS1, KIF21B, KLF14, KLF2, KLHL42, KREMEN2, L3HYPDH, LCK, LEP, LGALS7, LHX2, LHX6, LOXL1, LRATD1, LRCH1, LRRC32, LTBP3, LTC4S, LURAP1L, LYPD3, MAB21L1, MAB21L2, MAP10, MARK4, MATN4, MDGA2, MISP3, MLPH, MPC1, MSX2, MYOG, MYORG, NALCN, NCAN, NCMAP, NDUFB11, NDUFV3, NECTIN1, NETO1, NIBAN3, NKX2-2, NKX2-8, NOL4, NOTCH3, NOTCH4, NPB, NPR1, NR1D1, NR2F1, NR2F2, NR4A2, NR4A3, NSMCE1, NT5C1A, NTM, NUMBL, OLFML2B, OLIG2, ORAI2, OTX1, PADI2, PAX5, PCDH8, PCDHGA1, PCDHGA10, PCDHGA3, PCDHGA9, PCDHGB7, PDGFRA, PHPT1, PLCD3, PLEKHA4, POM121L2, POPDC2, PRSS16, PYGM, RADIL, RANBP17, RAX, RBM46, RBPMS2, RCAN3, RNF41, RPL22, RPS3, RSPH9, RTN2, RUNX1, S1PR3, SCUBE3, SELENOM, SELENOV, SHISA7, SIT1, SIX2, SIX6, SLCO3A1, SOCS3, SORCS1, SOX11, SP5, SPEF1, SPRY2, SREBF1, ST8SIA3, SUCO, SUSD2, SYNDIG1, SYT7, TAF8, TBX18, TBX21, TBX3, TBX4, TCP11, TFAP2E, TFR2, TGIF2, THUMPD2, TLE1, TMBIM6, TMPO, TMPRSS3, TNFRSF25, TPBG, TRANK1, TRHDE, TRIAP1, TRIM14, TRIM6, TSSK6, TXNRD3, UGT8, UNC5C, UNC5D, UPB1, UQCC2, USP18, USP44, VAV2, VSIG8, ZBTB40, ZIC1
Column: elife-76808-data3.xlsx-Sheet1-Unnamed_13

Genes (199): ABCA4, ABCC3, ABCC9, ACOX2, ACVRL1, AHDC1, AKNA, AKTIP, ALDH1B1, ALDH4A1, ANKRD13A, ANKRD22, ANXA8, AOC3, APRT, AQP3, ARHGAP9, ARL8A, ARRDC5, ASMT, ATG4C, ATP5PF, AXL, BEGAIN, C1QTNF12, C2, CBR1, CCDC8, CCDC97, CDC42EP2, CEBPA, CEBPB, CEBPE, CEP295NL, CFB, CHD5, CHI3L1, CHIT1, CITED2, CITED4, CLBA1, CLDN5, CNPY3, COLQ, CREB3, CRISPLD2, CTLA4, CXCR1, DAO, DBH, DDR2, DHCR24, DLK1, DOC2A, DRAM1, DRC7, DSCAML1, EFHD2, EGR2, EIF2B2, ELOVL2, EPHB2, EPS8L2, F7, FA2H, FAAP20, FAM25A, FANCE, FEN1, FFAR2, FGFR2, FGFR4, FHL1, FPR1, GABRR2, GADD45B, GALNT2, GDF11, GEMIN7, GFI1B, GIMAP1, GJC2, GNAZ, GNG10, GPANK1, GPN2, GPR160, GPRC5D, GRIN3B, GTF3A, GUCA1B, HAL, HBP1, HIC1, HINT2, HNF4A, HSBP1L1, HSD17B13, IER5L, IFITM3, IRF2BP1, ITGB3, JUNB, KCNK1, KCNK16, KCNK5, KDM2B, KIFC3, KIT, KLC1, KRT71, LASP1, LCA5L, LDLR, LEO1, LHFPL2, LPCAT3, LRRFIP1, LYL1, MAML3, MANBA, MAP2K6, MAPKAPK2, MCF2L, METTL3, MLYCD, MOGAT1, MPP4, MRC2, MSTO1, MTFR1L, MTUS1, MTX1, NAA20, NAPRT, NDRG4, NEUROG1, NOCT, NOTCH2, OAZ1, PAPOLA, PARP16, PDYN, PFKP, PHF1, PHF19, PHLPP1, PIGV, PLAGL1, PLEC, PLK3, POLR3H, PPL, PPP2R1B, PTPN1, RALBP1, RASSF4, RBP3, RD3L, REC114, RGS16, RNF20, RPS15, RSPH1, RUNX2, RUNX3, SH2D2A, SLAMF8, SLC36A3, SLC38A12, SNAPIN, SNX20, SOX8, SPATA32, SPDL1, SRRM4, ST3GAL4, ST6GALNAC2, ST6GALNAC6, STN1, SULF2, SYNGR2, SYNPO, TAPBP, THBS2, TIMM13, TINAGL1, TMIE, TMOD4, TOR1A, TRAF1, TVP23A, UNC5A, UTS2R, VWA7, XBP1, ZC3H12A, ZC3H7B, ZSCAN10
Column: elife-76808-data3.xlsx-Sheet1-Unnamed_18

Genes (526): AAAS, ABHD11, ADAM19, ADAMTS9, ADAMTSL5, ADORA2A, ADORA2B, ADRA1D, ADRA2C, AFAP1L2, AFDN, AJUBA, ALDH1B1, ALOX12, ALX1, ALX3, ALX4, ANGPT2, APBB1, APLP1, ARHGAP30, ARHGAP35, ARHGAP8, ARL5C, ARPP21, ARSI, ASS1, ASTN1, ASTN2, ATP5MC2, ATP6V1B1, ATP6V1C2, AXIN2, AZIN2, B3GALT4, B3GNT2, BARHL2, BARX1, BDNF, BEGAIN, BHLHE23, BIRC5, BLNK, BMI1, BMP7, BTBD9, BTG2, BTN1A1, C1QL1, CA4, CACNA1B, CACNB3, CACNG2, CACNG4, CADM4, CAMK1D, CBFA2T3, CBLN4, CCDC167, CCDC71, CCL27, CCR7, CD247, CD4, CDH2, CDH3, CDH7, CDIPT, CDKN1C, CDKN2A, CDYL2, CEP89, CHRNA3, CHRNA4, CHRND, CHST5, CHST8, CILP2, CLBA1, CLDN3, CLDN7, CLIC6, CLSTN1, CLVS2, CMTR1, CNR1, CNTN2, CNTN4, CPEB1, CRMP1, CRP, CRTAC1, CSMD1, CSPG4, CTNNA2, CTSW, CYP26A1, CYP46A1, DACT2, DCC, DCLRE1A, DDIT4, DIO3, DIRAS1, DKK3, DLX1, DMRT1, DMRT3, DMTN, DNASE2, DNMT3A, DOHH, DONSON, DRGX, DSCAML1, DYRK2, DYSF, EBF1, EBF2, EBF3, ECHDC3, EGLN3, EGR3, EGR4, ELAVL2, ELAVL3, EMX2, EN2, EPHA5, EPHA7, EPOP, ERCC1, ESM1, ETV3, ETV3L, EVA1B, EXOC3L4, EYA4, F12, FAM117B, FAM222A, FANCE, FAT3, FBXO2, FEZF1, FEZF2, FGF11, FGF3, FGFR1, FLRT2, FNDC1, FOSL2, FOXA1, FOXA2, FOXC2, FOXD1, FOXE3, FOXG1, FOXI3, FREM3, FRY, FSTL1, FUNDC2, FZD10, FZD2, GABBR1, GABRA1, GABRA5, GABRG1, GALNT10, GALNT16, GALNT17, GALR3, GATA3, GATA4, GBX1, GBX2, GDAP1L1, GDNF, GHSR, GLI3, GLP1R, GLTP, GMPPA, GNA14, GNG7, GOLGA4, GP1BB, GPC1, GPD1, GPR158, GPR26, GPR37, GPR68, GPX2, GRAP2, GRIA2, GRID2, GRIK1, GRIK3, GRIK5, GRIN2C, GSN, GSX1, HDAC5, HECW1, HERPUD1, HES3, HES5, HFM1, HID1, HLX, HMX1, HNF1B, HOXB13, HOXC8, HOXD12, HOXD13, HOXD3, HPCA, HR, HSPA2, HTR1A, IL21R, IL24, INSL6, IRX1, IRX2, IRX3, IRX4, JDP2, JMJD6, KBTBD11, KCNA4, KCNAB3, KCNB2, KCNC1, KCNC3, KCND2, KCNE3, KCNMA1, KCNS1, KDELR2, KIF21B, KISS1R, KLF14, KLF2, KLF3, KLHL42, KREMEN2, KRT75, L3HYPDH, LAPTM5, LCK, LEP, LGALS7, LGI2, LHX2, LHX5, LHX6, LOXL1, LRATD1, LRCH1, LRCOL1, LRRC32, LTBP3, LTBP4, LTC4S, LURAP1L, LY6E, LYPD3, LZTS3, MAB21L1, MAB21L2, MAFB, MAP10, MAPK15, MARK4, MATN4, MDGA2, MEIS3, MEX3B, MINAR2, MLPH, MMP15, MN1, MNT, MPC1, MPZ, MSI1, MSX1, MSX2, MTHFD2, MYH14, MYOG, MYORG, MYT1L, MZB1, NCAN, NCMAP, NDUFV3, NECAB2, NECTIN1, NECTIN2, NETO1, NEUROD2, NFKBIB, NIBAN3, NKX2-2, NKX6-1, NLGN1, NOL4, NOTCH4, NPB, NPHS2, NPR1, NPTX2, NR1D1, NR2E1, NR2F1, NR2F2, NR4A2, NR4A3, NRBP2, NRIP3, NSMCE1, NT5C1A, NTM, NUAK1, NUMBL, NUP153, NXPH1, NXPH4, OLFML2B, OLIG1, OLIG2, OLIG3, OPCML, ORAI2, OTX1, OXT, PADI2, PADI3, PAK5, PANX2, PARP1, PAX1, PAX2, PAX5, PAX7, PCDH20, PCDH8, PCDHA2, PCDHAC2, PCDHGA10, PCDHGA11, PCDHGA12, PCDHGA3, PCDHGA9, PCDHGB7, PDE3A, PDGFRA, PDX1, PDZRN3, PHLDA1, PHPT1, PHYHIPL, PITX1, PITX2, PLCB2, PLCD3, PLEKHD1, PLPPR5, PLVAP, POLR3B, POM121L2, POPDC2, PPHLN1, PPP1R1B, PPT2, PRICKLE1, PRKD1, PRMT8, PRODH, PRSS16, PTF1A, PTP4A2, PTPRO, PTPRZ1, PYGM, QSOX2, RADIL, RANBP17, RAX, RBM38, RBPMS2, RCAN3, RELT, RFTN1, RGL3, RGS20, RGS7, RIC3, RIPK4, RNF41, RNGTT, RPL22, RPS3, RPS4Y2, RRAGD, RSPH9, RUNX1, RUNX3, S1PR3, SACK1H, SALL1, SCRT1, SCUBE3, SELENOM, SELENOV, SEMA4F, SGCZ, SGSM1, SHANK1, SHC3, SIM1, SIM2, SIX1, SIX2, SIX6, SKAP1, SLC13A5, SLC35D3, SLC5A5, SLC67A1, SLC7A14, SMIM1, SMIM12, SMOC2, SNTG2, SNX20, SOCS3, SORCS1, SOX10, SOX11, SOX14, SOX17, SOX2, SOX7, SOX9, SP5, SP8, SP9, SPATA32, SPEG, SPHK1, SRSF6, ST8SIA1, ST8SIA3, SUCLG2, SUCO, SULT2B1, SUSD2, SUV39H2, SYNDIG1, SYNE3, SYT10, SYT7, TAF8, TAFA5, TAPBPL, TBX1, TBX18, TBX2, TBX21, TBX3, TBX4, TBXT, TCF21, TCP11, TEAD3, TECPR1, TEX261, TFAP2C, TFAP2E, TFR2, TGFA, TGIF2, TJP3, TLE2, TMBIM6, TMEM151B, TMPO, TMPRSS3, TOR3A, TPBG, TRAM1L1, TRANK1, TRARG1, TRHDE, TRIAP1, TRIL, TRIM14, TRIM25, TRIM6, TSPAN33, TSSK6, TUBA4A, TUBB2B, UGT8, UNC5C, UNC5D, UNCX, UPB1, UQCC2, USP18, USP44, WNK4, WNT10A, WNT10B, WT1, XYLT2, ZAP70, ZBTB40, ZC2HC1C, ZIC1
Column: elife-76808-data3.xlsx-Sheet1-Unnamed_23

Genes (478): ABCC3, ABCC9, ABHD16A, ACBD7, ACOX2, ADAM15, ADAMTS15, ADM2, AHRR, AIFM2, AKNA, AKTIP, ALAS1, ALDH1B1, ALDH4A1, ANKRD22, ANKRD23, ANKRD24, ANO6, ANXA8, APEX1, APRT, AQP12A, AQP3, ARFGAP1, ARHGAP28, ARHGAP9, ARL13B, ARL2, ARRDC5, ASMT, ATG4C, ATP6V0C, AXL, B4GALT5, BAIAP2, BCL2L13, BCL2L14, BEGAIN, BHMT2, BMAL2, BNIP3, C1QTNF12, C2, CABP1, CALHM2, CAPN12, CASKIN1, CBR1, CCDC8, CCDC97, CCL17, CCN2, CD180, CD300LB, CD48, CDC42EP2, CDH20, CDHR1, CDK5R1, CEBPA, CEBPB, CEBPE, CEBPG, CEP295NL, CHAD, CHD5, CHI3L1, CHIT1, CISD1, CITED2, CLBA1, CLTA, CNPY3, COL16A1, COL5A3, COLQ, COTL1, CPA5, CREB3, CRISPLD2, CTF1, CTLA4, CTU1, CX3CL1, CX3CR1, CXCR1, CYGB, CYP17A1, CYP46A1, DAO, DAPK2, DDR1, DDR2, DEF6, DEGS2, DGLUCY, DHCR24, DHDDS, DKC1, DOC2A, DOK7, DRC7, DSCAML1, DUSP1, DUSP7, EGFL7, EGR2, ELOVL2, EMC10, EMID1, ENDOU, ENTPD4, EPHB2, EPO, EPS8L2, ERG, ERVFRD-1, ESPNL, EXTL3, F11R, F5, F7, FA2H, FAAP20, FAM151A, FAM167A, FAM25A, FBXO46, FCGR2B, FCGRT, FEN1, FFAR2, FGD3, FGL2, FHL1, FKBPL, FLNC, FLRT1, FOXK1, FPR1, FRY, FZD9, GABRR2, GADD45B, GADD45GIP1, GALNT4, GALNT6, GDA, GDF11, GFOD1, GGCT, GJB3, GMFG, GNA12, GNAZ, GNG10, GNG7, GORASP1, GOT1L1, GPANK1, GPD2, GPER1, GPN2, GPR107, GPR132, GPR157, GPR160, GPR84, GPRC5D, GRIN2B, GRIN2C, GRTP1, GTF3A, GUCA1B, GUCY2D, HAL, HAMP, HBP1, HES1, HGF, HIC1, HK1, HMGB4, HNF1A, HNRNPL, HOXB5, HPN, HPS5, HSBP1L1, HSD17B13, HSPB9, IBA57, ICAM2, IER5L, IFITM3, IGFBP1, IL17RD, IRAK2, IRF2BP1, ITGA6, ITGAD, ITGAL, ITGB3, ITPKA, JUNB, KBTBD7, KCNA7, KCNG2, KCNIP1, KCNK1, KCNK16, KCNK5, KDM2B, KIFC3, KIT, KLC1, KLF2, KLHL8, KRT71, LAPTM4B, LASP1, LCA5L, LDLR, LFNG, LHFPL2, LIMA1, LMNA, LPCAT3, LPP, LRG1, LRMDA, LRRC39, LRRFIP1, LTB4R, LTBR, LY6G6D, LYSMD1, LYZL4, MAGI1, MAML3, MANBA, MAPK9, MAPKAPK5, MBD3, MC3R, MDK, MDM2, MEGF8, METTL3, MGLL, MGST2, MIER2, MINK1, MLN, MLYCD, MN1, MOGAT1, MPO, MPZL1, MRC2, MRS2, MSX2, MTA2, MTFR1L, MTUS1, MTX1, MUC20, MUSTN1, MYPN, NAA20, NAPSA, NCEH1, NCKAP5L, NEK6, NELL1, NEU1, NEUROG1, NFATC1, NGB, NIBAN2, NNMT, NOCT, NOTCH1, NOTCH2, NPR1, NUCB2, NUDT3, OAF, OAZ1, ORAI1, P2RX1, PALM2AKAP2, PALMD, PAPOLA, PAQR7, PDE4A, PDGFB, PELI1, PFKL, PFKP, PGPEP1, PHETA2, PHF1, PHF19, PHF2, PHLPP1, PIEZO1, PIGT, PIGV, PIK3R5, PIWIL1, PIWIL4, PKD2L2, PLA2G2D, PLA2G2E, PLA2G2F, PLEC, PLEKHF1, PLEKHH3, PLEKHM1, PLEKHO1, PLET1, PLK3, PLPP7, PMEPA1, PNPLA1, POLK, POLR3H, POPDC2, PPL, PPP1R16B, PPP2R1B, PPP2R5A, PRDM2, PREP, PRM3, PRR13, PRRC2A, PTGDS, PTGS1, PTK7, PTPN1, PTPN18, PURG, PYGM, PYROXD2, RAB1A, RAB24, RABAC1, RAD23A, RALB, RALBP1, RALGDS, RASSF4, RBPJL, RD3L, REX1BD, RGS16, RHOBTB2, RNASE10, RNF20, RNPEP, RPL11, RPL13, RPL14, RPL18A, RPL38, RPL6, RPS15, RRM2, RSPH1, RUNX2, RUNX3, RXRA, S1PR4, SCN10A, SCN11A, SCYL3, SEMA3B, SEMA4D, SGPP2, SH2D2A, SH3BGRL3, SH3PXD2A, SHANK2, SLAMF8, SLC16A14, SLC19A1, SLC22A3, SLC23A1, SLC25A11, SLC2A1, SLC36A3, SLC37A1, SLC38A12, SLC49A4, SLC6A12, SLC6A13, SLC8B1, SLCO4A1, SMAD1, SMARCD2, SMARCD3, SNAPIN, SNX20, SOX13, SOX9, SPATA2, SPATA32, SPDL1, SPEM2, SPI1, SPRN, SPRTN, SRPK1, SRRM4, ST3GAL4, ST3GAL6, ST6GALNAC6, STAC2, STARD10, SULF2, SVOP, SYNGR2, SYNPO, SYT2, TBKBP1, TCIRG1, TFAP4, THBS2, TIFAB, TINAGL1, TLR5, TMBIM6, TMEM132E, TMEM181, TMEM184B, TMEM72, TMIE, TMOD4, TOR1A, TOX2, TPCN1, TPST2, TRAK1, TRIL, TRIM71, TUBA1A, TUBB4A, TULP1, TVP23A, UACA, UBA6, UBASH3B, USP46, UTF1, VPS37B, VPS37D, VSIG10, VSTM4, VWA7, WDR18, WDR4, WDR70, WNT2B, XPNPEP1, XYLT2, ZBTB1, ZBTB17, ZBTB7A, ZC3H12A, ZC3H12D, ZC3H7B, ZDHHC7, ZFP64, ZNF219, ZSCAN10
Column: elife-76808-data3.xlsx-Sheet1-Unnamed_28

Genes (468): ABCC3, ABCC9, ABHD16A, ACBD7, ACOX2, ADAM15, ADAMTS15, ADM2, AHRR, AIFM2, AKNA, AKTIP, ALAS1, ALDH1B1, ALDH4A1, ANKRD22, ANKRD23, ANKRD24, ANO6, ANXA8, APEX1, APRT, AQP12A, AQP3, ARFGAP1, ARHGAP28, ARHGAP9, ARL13B, ARL2, ARRDC5, ASMT, ATG4C, ATP6V0C, AXL, B4GALT5, BAIAP2, BCL2L13, BCL2L14, BEGAIN, BHMT2, BMAL2, BNIP3, C2, CABP1, CALHM2, CAPN12, CASKIN1, CBR1, CCDC8, CCDC97, CCL17, CD180, CD300LB, CD48, CDC42EP2, CDH20, CDHR1, CDK5R1, CEBPA, CEBPB, CEBPE, CEBPG, CEP295NL, CHAD, CHD5, CHI3L1, CHIT1, CISD1, CITED2, CLTA, CNPY3, COL16A1, COL5A3, COLQ, COTL1, CPA5, CREB3, CRISPLD2, CTF1, CTLA4, CTU1, CX3CL1, CX3CR1, CXCR1, CYGB, CYP17A1, CYP46A1, DAO, DAPK2, DDR1, DDR2, DEF6, DEGS2, DHCR24, DHDDS, DKC1, DOC2A, DOK7, DRC7, DSCAML1, DUSP1, DUSP7, EGFL7, EGR2, ELOVL2, EMC10, EMID1, ENDOU, ENTPD4, EPHB2, EPO, EPS8L2, ERG, ERVFRD-1, ESPNL, EXTL3, F11R, F5, F7, FA2H, FAAP20, FAM151A, FAM167A, FAM25A, FBXO46, FCGR2B, FCGRT, FEN1, FFAR2, FGD3, FGL2, FHL1, FKBPL, FLNC, FLRT1, FOXK1, FPR1, FRY, FZD9, GABRR2, GADD45B, GADD45GIP1, GALNT4, GALNT6, GDA, GDF11, GFOD1, GGCT, GJB3, GMFG, GNA12, GNAZ, GNG10, GNG7, GORASP1, GOT1L1, GPANK1, GPD2, GPER1, GPN2, GPR107, GPR132, GPR157, GPR160, GPR84, GPRC5D, GRIN2B, GRIN2C, GRTP1, GTF3A, GUCA1B, GUCY2D, HAL, HAMP, HBP1, HES1, HGF, HIC1, HK1, HMGB4, HNF1A, HNRNPL, HOXB5, HPN, HPS5, HSBP1L1, HSD17B13, HSPB9, IBA57, ICAM2, IER5L, IFITM3, IGFBP1, IL17RD, IRAK2, IRF2BP1, ITGA6, ITGAD, ITGAL, ITGB3, ITPKA, JUNB, KBTBD7, KCNA7, KCNG2, KCNIP1, KCNK1, KCNK16, KCNK5, KDM2B, KIFC3, KIT, KLC1, KLF2, KLHL8, KRT71, LAPTM4B, LASP1, LCA5L, LDLR, LFNG, LHFPL2, LIMA1, LMNA, LPCAT3, LPP, LRG1, LRRC39, LRRFIP1, LTB4R, LTBR, LY6G6D, LYSMD1, LYZL4, MAGI1, MAML3, MANBA, MAPK9, MAPKAPK5, MBD3, MC3R, MDK, MDM2, MEGF8, METTL3, MGLL, MGST2, MIER2, MINK1, MLN, MLYCD, MN1, MOGAT1, MPO, MPZL1, MRC2, MRS2, MSX2, MTA2, MTFR1L, MTUS1, MTX1, MUC20, MUSTN1, MYPN, NAA20, NAPSA, NCEH1, NCKAP5L, NEK6, NELL1, NEU1, NEUROG1, NFATC1, NGB, NNMT, NOCT, NOTCH1, NOTCH2, NPR1, NUCB2, NUDT3, OAF, OAZ1, ORAI1, P2RX1, PALM2AKAP2, PALMD, PAPOLA, PAQR7, PDE4A, PDGFB, PELI1, PFKL, PFKP, PGPEP1, PHF1, PHF19, PHF2, PHLPP1, PIEZO1, PIGT, PIGV, PIK3R5, PIWIL1, PIWIL4, PKD2L2, PLA2G2D, PLA2G2E, PLA2G2F, PLEC, PLEKHF1, PLEKHH3, PLEKHM1, PLEKHO1, PLET1, PLK3, PLPP7, PMEPA1, PNPLA1, POLK, POLR3H, POPDC2, PPL, PPP1R16B, PPP2R1B, PPP2R5A, PRDM2, PREP, PRM3, PRR13, PRRC2A, PTGDS, PTGS1, PTK7, PTPN1, PTPN18, PURG, PYGM, PYROXD2, RAB1A, RAB24, RABAC1, RAD23A, RALB, RALBP1, RALGDS, RASSF4, RBPJL, RD3L, RGS16, RHOBTB2, RNASE10, RNF20, RNPEP, RPL11, RPL13, RPL14, RPL18A, RPL38, RPL6, RPS15, RRM2, RSPH1, RUNX2, RUNX3, RXRA, S1PR4, SCN10A, SCN11A, SCYL3, SEMA3B, SEMA4D, SGPP2, SH2D2A, SH3BGRL3, SH3PXD2A, SHANK2, SLAMF8, SLC16A14, SLC19A1, SLC22A3, SLC23A1, SLC25A11, SLC2A1, SLC36A3, SLC37A1, SLC38A12, SLC6A12, SLC6A13, SLC8B1, SLCO4A1, SMAD1, SMARCD2, SMARCD3, SNAPIN, SNX20, SOX13, SOX9, SPATA2, SPATA32, SPDL1, SPI1, SPRN, SPRTN, SRPK1, SRRM4, ST3GAL4, ST3GAL6, ST6GALNAC6, STAC2, STARD10, SULF2, SVOP, SYNGR2, SYNPO, SYT2, TBKBP1, TCIRG1, TFAP4, THBS2, TIFAB, TINAGL1, TLR5, TMBIM6, TMEM132E, TMEM181, TMEM184B, TMEM72, TMIE, TMOD4, TOR1A, TOX2, TPCN1, TPST2, TRAK1, TRIL, TRIM71, TUBA1A, TUBB4A, TULP1, TVP23A, UACA, UBA6, UBASH3B, USP46, UTF1, VPS37B, VPS37D, VSIG10, VSTM4, VWA7, WDR18, WDR4, WDR70, WNT2B, XPNPEP1, XYLT2, ZBTB1, ZBTB17, ZBTB7A, ZC3H12A, ZC3H12D, ZC3H7B, ZDHHC7, ZFP64, ZNF219, ZSCAN10
Column: elife-76808-data3.xlsx-Sheet2-From

Genes (514): AAAS, ABHD11, ADAM19, ADAMTS9, ADAMTSL5, ADORA2A, ADORA2B, ADRA1D, ADRA2C, AFAP1L2, AFDN, AJUBA, ALDH1B1, ALOX12, ALX1, ALX3, ALX4, ANGPT2, APBB1, APLP1, ARHGAP30, ARHGAP35, ARHGAP8, ARL5C, ARPP21, ARSI, ASS1, ASTN1, ASTN2, ATP6V1B1, ATP6V1C2, AXIN2, AZIN2, B3GALT4, B3GNT2, BARHL2, BARX1, BDNF, BEGAIN, BHLHE23, BIRC5, BLNK, BMI1, BMP7, BTBD9, BTG2, BTN1A1, C1QL1, CACNA1B, CACNB3, CACNG2, CACNG4, CADM4, CAMK1D, CBFA2T3, CBLN4, CCDC167, CCDC71, CCL27, CCR7, CD247, CD4, CDH2, CDH3, CDH7, CDIPT, CDKN1C, CDKN2A, CDYL2, CEP89, CHRNA3, CHRNA4, CHRND, CHST5, CHST8, CILP2, CLDN3, CLDN7, CLIC6, CLSTN1, CLVS2, CMTR1, CNR1, CNTN2, CNTN4, CPEB1, CRMP1, CRP, CRTAC1, CSMD1, CSPG4, CTNNA2, CTSW, CYP26A1, CYP46A1, DACT2, DCC, DCLRE1A, DDIT4, DIO3, DIRAS1, DKK3, DLX1, DMRT1, DMRT3, DMTN, DNASE2, DNMT3A, DOHH, DONSON, DRGX, DSCAML1, DYRK2, DYSF, EBF1, EBF2, EBF3, ECHDC3, EGLN3, EGR3, EGR4, ELAVL2, ELAVL3, EMX2, EN2, EPHA5, EPHA7, ERCC1, ESM1, ETV3, ETV3L, EVA1B, EXOC3L4, EYA4, F12, FAM117B, FAM222A, FANCE, FAT3, FBXO2, FEZF1, FEZF2, FGF11, FGF3, FGFR1, FLRT2, FNDC1, FOSL2, FOXA1, FOXA2, FOXC2, FOXD1, FOXE3, FOXG1, FOXI3, FREM3, FRY, FSTL1, FUNDC2, FZD10, FZD2, GABBR1, GABRA1, GABRA5, GABRG1, GALNT10, GALNT16, GALR3, GATA3, GATA4, GBX1, GBX2, GDAP1L1, GDNF, GHSR, GLI3, GLP1R, GLTP, GMPPA, GNA14, GNG7, GOLGA4, GP1BB, GPC1, GPD1, GPR158, GPR26, GPR37, GPR68, GPX2, GRAP2, GRIA2, GRID2, GRIK1, GRIK3, GRIK5, GRIN2C, GSN, GSX1, HDAC5, HECW1, HERPUD1, HES3, HES5, HFM1, HID1, HLX, HMX1, HNF1B, HOXB13, HOXC8, HOXD12, HOXD13, HOXD3, HPCA, HR, HSPA2, HTR1A, IL21R, IL24, INSL6, IRX1, IRX2, IRX3, IRX4, JDP2, JMJD6, KBTBD11, KCNA4, KCNAB3, KCNB2, KCNC1, KCNC3, KCND2, KCNE3, KCNMA1, KCNS1, KDELR2, KIF21B, KISS1R, KLF14, KLF2, KLF3, KLHL42, KREMEN2, KRT75, L3HYPDH, LAPTM5, LCK, LEP, LGALS7, LGI2, LHX2, LHX5, LHX6, LOXL1, LRCH1, LRCOL1, LRRC32, LTBP3, LTBP4, LTC4S, LURAP1L, LY6E, LYPD3, LZTS3, MAB21L1, MAB21L2, MAFB, MAP10, MAPK15, MARK4, MATN4, MDGA2, MEIS3, MEX3B, MLPH, MMP15, MN1, MNT, MPC1, MPZ, MSI1, MSX1, MSX2, MTHFD2, MYH14, MYOG, MYT1L, MZB1, NCAN, NCMAP, NDUFV3, NECAB2, NECTIN1, NECTIN2, NETO1, NEUROD2, NFKBIB, NKX2-2, NKX6-1, NLGN1, NOL4, NOTCH4, NPB, NPHS2, NPR1, NPTX2, NR1D1, NR2E1, NR2F1, NR2F2, NR4A2, NR4A3, NRBP2, NRIP3, NSMCE1, NT5C1A, NTM, NUAK1, NUMBL, NUP153, NXPH1, NXPH4, OLFML2B, OLIG1, OLIG2, OLIG3, OPCML, ORAI2, OTX1, OXT, PADI2, PADI3, PAK5, PANX2, PARP1, PAX1, PAX2, PAX5, PAX7, PCDH20, PCDH8, PCDHA2, PCDHAC2, PCDHGA10, PCDHGA11, PCDHGA12, PCDHGA3, PCDHGA9, PCDHGB7, PDE3A, PDGFRA, PDX1, PDZRN3, PHLDA1, PHPT1, PHYHIPL, PITX1, PITX2, PLCB2, PLCD3, PLEKHD1, PLPPR5, PLVAP, POLR3B, POM121L2, POPDC2, PPHLN1, PPP1R1B, PPT2, PRICKLE1, PRKD1, PRMT8, PRODH, PRSS16, PTF1A, PTP4A2, PTPRO, PTPRZ1, PYGM, QSOX2, RADIL, RANBP17, RAX, RBM38, RBPMS2, RCAN3, RELT, RFTN1, RGL3, RGS20, RGS7, RIC3, RIPK4, RNF41, RNGTT, RPL22, RPS3, RPS4Y2, RRAGD, RSPH9, RUNX1, RUNX3, S1PR3, SACK1H, SALL1, SCRT1, SCUBE3, SELENOM, SELENOV, SEMA4F, SGCZ, SGSM1, SHANK1, SHC3, SIM1, SIM2, SIX1, SIX2, SIX6, SKAP1, SLC13A5, SLC35D3, SLC5A5, SLC67A1, SLC7A14, SMIM1, SMIM12, SMOC2, SNTG2, SNX20, SOCS3, SORCS1, SOX10, SOX11, SOX14, SOX17, SOX2, SOX7, SOX9, SP5, SP8, SP9, SPATA32, SPEG, SPHK1, SRSF6, ST8SIA1, ST8SIA3, SUCLG2, SUCO, SULT2B1, SUSD2, SUV39H2, SYNDIG1, SYNE3, SYT10, SYT7, TAF8, TAPBPL, TBX1, TBX18, TBX2, TBX21, TBX3, TBX4, TCF21, TCP11, TEAD3, TECPR1, TEX261, TFAP2C, TFAP2E, TFR2, TGFA, TGIF2, TJP3, TLE2, TMBIM6, TMEM151B, TMPO, TMPRSS3, TOR3A, TPBG, TRAM1L1, TRANK1, TRHDE, TRIAP1, TRIL, TRIM14, TRIM25, TRIM6, TSPAN33, TSSK6, TUBA4A, TUBB2B, UGT8, UNC5C, UNC5D, UNCX, UPB1, UQCC2, USP18, USP44, WNK4, WNT10A, WNT10B, WT1, XYLT2, ZAP70, ZBTB40, ZC2HC1C, ZIC1
Column: elife-76808-data3.xlsx-Sheet3-From

Paper: PMC9150891
